Source: Rummagene, which extracts columns of genes from supplementary tables. Genes are given as human symbols even where the study used another organism, and not in the table's order.

Genes (20): ABCC11, ABCC3, AGR2, BRCA2, BRINP3, CEACAM6, CLIC3, DUSP4, EEF1A2, FABP4, ITGB6, LBP, MMP1, NQO1, PTK6, RBP4, SERHL2, SNED1, SPDEF, TMC5
Column: 12859_2017_Article_1963.nxml--Gene
Caption: interest is co-expressed in ER-negative tumors only and its details are given in Table **2**  A gene set differentially co-expressed by ER-status (p-value = 1.34 × 10−252 and coefficient = −1.117) only and insignificant for the other cofactors: coefficients/p-values for p53 and Grade are 0.294/1.05E-51 and 0.095/9.33E-09 respectively. Co-expression of the set occurs in ER-negative tumors only ER dependent differential expression, ER binding sites and p53 binding sites are also given for the gene setBRCA2ABCC3ITGB6ABCC11SNED1NQO1LOC254057SPDEFFABP4CEACAM6DUSP4SERHL2RBP4PTK6TMC5EEF1A2CLIC3LBPMMP1FAM5CAGR2

Paper: PMC5751780
